Paper: PMC10723836
Gene lists read by software from the paper's tables and supplementary files (Rummagene). Names were converted to human gene symbols, whatever the organism studied; row order is not kept.

Column: Table_1.docx-0-ABL1
Caption: in 236 commonly mutated genes in ALL were detected after performing next-generation sequencing ( **Supplementary Table S1**)  Click here for additional data file
Genes (38): ABCB1, ALK, ATM, BIRC3, CACNA1G, CBL, CDKN1B, CHD2, CTNNB1, CXCR4, CYP3A4, DNAH2, EP300, ERCC1, FGFR1, FLT3, GNA13, IL2RB, IL7R, KMT2A, MEF2B, MYC, NOTCH1, NSD2, PDGFRB, PIK3CA, PRPF8, RIT1, RRM1, RUNX1, SF1, SMC3, SOCS1, STAG1, TCF3, TP53, TRIM24, XRCC5

Column: Table_1.docx-0-ANKRD26
Caption: in 236 commonly mutated genes in ALL were detected after performing next-generation sequencing ( **Supplementary Table S1**)  Click here for additional data file
Genes (38): ABCC3, AMER1, B2M, BLM, CCND1, CDKN2A, CPA2, CUX1, CYP3A5, DDX41, DNM2, EPOR, ERG, FOXO1, GNAS, HAX1, IMPDH2, JAK1, KMT2C, LRTM3, MACF1, MLH1, NF2, NOTCH2, NT5C2, PHF6, PIK3R1, PTEN, ROBO1, RRM2, SBDS, SLC22A1, SOD2, SRP72, STAT5A, TPMT, UGT1A1, ZMYM3

Column: Table_1.docx-0-ARID1B
Caption: in 236 commonly mutated genes in ALL were detected after performing next-generation sequencing ( **Supplementary Table S1**)  Click here for additional data file
Genes (38): ABCG2, ATRX, BCL2, BRAF, CCND3, CD28, CEBPA, CRLF2, CYBA, DARS1, DHX15, DOK5, ETNK1, GATA1, GSTM1, ID3, IRF4, JAK2, KMT2D, MAP3K7, MECOM, MPL, NFATC2, NPM1, NTRK1, PIGA, PNPLA3, PTPN11, ROBO2, RRM2B, SETBP1, SLC29A1, SOS1, SRSF2, STAT6, TERT, TRAF3, UGT1A8

Column: Table_1.docx-0-ARID2
Caption: in 236 commonly mutated genes in ALL were detected after performing next-generation sequencing ( **Supplementary Table S1**)  Click here for additional data file
Genes (38): ADSL, BCL11B, BCL6, BTK, CD58, CDA, CHD8, CSMD1, CYP2B6, DCTD, DKC1, DROSHA, ETV6, GATA2, GSTP1, IDH1, ITPA, JAK3, KRAS, MED12, MSH6, NFKBIA, NRAS, NUDT15, PLCG2, PRKDC, RAD21, ROBO3, SAMHD1, SF3B1, SLCO1A2, SOX11, STAG2, STIM1, TENT5C, TET2, U2AF1, USH2A

Column: Table_1.docx-0-ASXL1
Caption: in 236 commonly mutated genes in ALL were detected after performing next-generation sequencing ( **Supplementary Table S1**)  Click here for additional data file
Genes (37): AKT2, BCOR, BMP7, CALR, CD79A, CECR2, CREBBP, CTCF, CYP2C19, DHX30, DNMT3A, DYNC2H1, EZH2, FAT1, GATA3, H1-4, IDH2, KDM5C, KDM6A, MAP2K1, MTHFR, MYD88, NFKBIE, NTRK3, PCLO, POT1, RB1, RPL10, SERPINE1, SH2B3, SLCO1B1, SPI1, STAT3, SUZ12, TNFAIP3, USP7, WT1

Column: Table_1.docx-0-ASXL2
Caption: in 236 commonly mutated genes in ALL were detected after performing next-generation sequencing ( **Supplementary Table S1**)  Click here for additional data file
Genes (38): AKT3, BCORL1, CACNA1E, CARD11, CD79B, CEP72, CSF3R, CTLA4, CYP2C8, DIS3, EGR2, ELANE, FBXW7, FCGR3A, GFI1, HLA-DRB1, IKZF1, KDM6B, KIT, MAPK1, MTRR, NF1, NR3C1, PAX5, PDGFRA, PPM1D, PRPS1, RHOA, RPS15, SETD2, SMAD4, SMC1A, SRCAP, STAT5B, TNF, TNFRSF14, XPO1, ZRSR2
